Gene lists read by software from the paper's tables and supplementary files (Rummagene). Names were converted to human gene symbols, whatever the organism studied; row order is not kept.

Genes (12): BARD1 ATM RECQL4 MSH6 CHEK2 PALB2 BRCA2 RAD51C RAD51D BRCA1 MUTYH TP53
Column: pone.0247363.s002.docx-0-Gene
Caption: (Fig 2). More details of the PVs detected are described in Table 2 and **S2 Table**  Clinical characteristics of patients with pathogenic and likely pathogenic variants.(DOCX)  Click here for additional data file

Paper: PMC7895369
